Gene lists read by software from the paper's tables and supplementary files (Rummagene). Names were converted to human gene symbols, whatever the organism studied; row order is not kept.

Genes (10): GCK, STAT3, FAS, PYGL, PDP1, PCK2, JUN, H6PD, GAPDH, PKM
Column: mmc2.docx-1-Name; mmc1.docx-0-Name
Caption: Multimedia component 2

Paper: PMC9800334
